Paper: PMC11667031
Source: Rummagene, which extracts columns of genes from supplementary tables. Genes are given as human symbols even where the study used another organism, and not in the table's order.

Column: main.nxml-Table_3-Candidate_Surrounding_gene_100_kb_4
Genes (6): CHN2, CREB1, DMD, METTL21A, MID1IP1, PXYLP1

Column: main.nxml-Table_4-Candidate_Surrounding_gene_100_kb_4
Genes (6): CCNE1, DERL3, EFCAB11, MMP11, TFAP2A, YWHAG
